Paper: PMC11017357
Gene lists read by software from the paper's tables and supplementary files (Rummagene). Names were converted to human gene symbols, whatever the organism studied; row order is not kept.

Column: main.nxml-Table_1-Genes_name
Genes (11): ATG5 ATG7 BCL2 GAPDH IL10 IL6 MAP1LC3A MAP1LC3B MMP3 RIPK1 TLR4
